Paper: PMC9596822
Gene lists read by software from the paper's tables and supplementary files (Rummagene). Names were converted to human gene symbols, whatever the organism studied; row order is not kept.

Column: ADVS-9-2200717-s003.xlsx-Sheet1-Unnamed_1
Caption: Supporting Information  Click here for additional data file
Genes (7): RPS6KA3 SACK1H MISP USP34 BRPF1 HERC2 DAPK2

Column: ADVS-9-2200717-s005.xlsx-Top_positive_enriched_for_A3A-GeneName
Caption: Supporting Information  Click here for additional data file
Genes (254): ARHGAP12 RAB34 CCDC9 CHAF1A EPB41L2 AHNAK ZC3H18 PAK4 ETS2 SENP7 MYO9B PIK3R4 PDE3A PSMD2 HEATR6 GLCCI1 ITSN2 CNKSR2 ZNF318 ANK2 BSND STK38L TRIP10 SYN1 UBR5 GCFC2 MAP3K11 SDF4 PNISR FLNB MTF2 DCAF10 LTO1 RALY POLD3 HTATSF1 NUP42 FZR1 SALL2 HAX1 SCAF1 PLEKHG2 GKAP1 GRIA4 FAM117A ABI2 BICD2 OFD1 KAT6A ADGRB1 EMD ADRB2 KCNB2 USP20 TAGAP ARID3A PRKCE TMUB1 COBL PKNOX1 ARMC1 MED1 RPL12 ATP5F1B PRKD3 SLC9A1 EVI5 PHKA1 KCNK1 CLIP2 HERC2 INTS1 CD5 ROBO3 APBB2 TP53BP1 CEP131 RBM15 SPEN CA3 SART1 BRCA1 PDE11A NFKB2 GYS2 BRD4 AASDH ATXN10 FIRRM SPEG GFAP TEX14 SHROOM1 MFF SMG9 RPRD2 PAK5 NR5A1 EPM2A YEATS2 NEO1 DDX3Y UBAP2 GAD2 CETN2 RPAP1 SF3B1 ALDOB TMEM40 SH3PXD2A EIF3G ABCC3 SAP30 CABS1 GRIA1 PGAM2 ILF3 FES ATG9A NEFL OBSCN PHC2 BAP1 CEP350 MED7 TPM1 RABGAP1L MKI67 SH3KBP1 BRPF1 CERS4 XPC RIOK3 DOK1 TBC1D1 PI4KA IFNAR2 RAD23A CHRM4 IGF2BP1 GEMIN5 SRSF5 DAPK2 STRIP2 PPP6R1 BRD7 RPS6KA5 TBC1D17 ANK3 OSBPL9 HYCC2 PRRC1 FRY GAB1 MCM2 FHOD1 NF1 SREBF1 TOP2A ZFP36L2 FKBP3 SPP1 NCOA3 TSC2 YWHAQ MLLT10 SLC2A13 PPL SAFB2 SALL1 FARSA RAB11FIP1 ELOA DDR1 AHDC1 LMNA WDR44 SLC66A2 CBX8 SIPA1L3 DIS3L2 PRPH KIAA1549 AKAP13 EDC4 RNF25 TMEM245 CDCA7L HEXIM1 C5AR1 ATG2B PNPLA2 ADAM22 CNNM1 SPMIP4 PLEKHG3 PRKAB2 DCP2 BORCS6 CTNNB1 SAP30L SNAP23 FERMT1 SPRED2 RCSD1 CSPG5 RNF214 SOWAHA CAVIN2 GSE1 SASH3 NDRG1 BAZ2A ZNF326 RALGAPB RBL1 TMPO CAD RIF1 PGR SPECC1 ATAD5 ESF1 CDCA5 BMP2K PSEN2 PBXIP1 MICALL1 CARMIL1 YIF1A CHURC1-FNTB NECAB1 CRTC2 UVRAG SACK1H RTN4 NOP16 LPP CNOT12 RAB12 REXO2 REEP4 ZSWIM8 UXS1 GNAL TACC2 PAGR1 ZFYVE19 EP300 COPS9 PLA2G4A IKBKB ZC3H4 GRID2IP

Column: ADVS-9-2200717-s005.xlsx-Top_negative_enriched_for_A3A-GeneName
Caption: Supporting Information  Click here for additional data file
Genes (194): ZC3H14 TTYH3 NUP107 HMGN3 LSR JPH3 BCR MED1 SH3KBP1 DSC1 CACNA1G RIPK3 NACA PPFIBP1 GYS1 EPAS1 KCNQ2 SMAD7 FIGNL1 EEF2K EHBP1 NME1 IRAK1BP1 GPS1 CDC42SE2 CHMP7 EPB41L1 STK11 NEDD9 ARAF DLGAP5 ACSS2 ABCA1 ZNF592 ZZEF1 EIF4EBP1 DNM3 RMDN3 R3HDM2 RFX7 CHMP6 BECN1 LSM11 PRKCB ARHGAP1 CCR5 DPYSL2 KDM5C AUNIP ORAI3 ZGPAT CHD1 MEF2D CDK9 TNNI3 ZNF608 TECPR1 VPS37C SPEG PABIR2 MTUS1 E2F7 WDR47 USP32 AZI2 PLCD3 BRWD1 SLC9A1 SEC23A OSBPL11 CCDC28B BRCA1 HECA RBL2 AKAP4 SRRM2 PRKD2 MAP3K11 CACNA1E ARHGAP31 SH3PXD2B NCOA7 DLGAP1 PRDM11 BRAF NUFIP2 ARHGAP39 HIC1 TBC1D23 ARHGAP4 CECR2 SATB2 DSG2 FUBP1 ARAP1 FGFR3 UGP2 TANK LEMD3 CDC42EP1 MYL1 PRRC2B SLCO4A1 NSD3 NUP214 MEPCE ISL2 EPB41L2 FOXK2 SNAPIN STIM1 ZFHX3 RSF1 SACK1G NES HEATR5B CHCHD6 TP53BP1 KRT8 CHD8 GIT1 SLC4A3 TOP2B SERPINF1 TAF2 PTPN21 RAPGEF2 TCOF1 GRIN2A NPM1 TJP1 ANLN RFTN1 NOLC1 SETD2 NAT10 FOXP3 RAF1 NCAPD2 MAP3K1 PODXL H2AC14 TLK1 PXN RRP8 GPHN SPARCL1 PSIP1 CDAN1 CAVIN2 FGD6 SLC7A3 WDR26 AHI1 CCDC66 INA PPP1R12A SSH2 SHCBP1 BAG2 JCAD LRWD1 TNS2 PLEKHA6 ALDOB LRIF1 MAP3K2 RAPH1 HERC2 MYOM1 SRPK1 IQGAP2 HIPK2 AIF1L TNIP2 PTPN14 CHFR DENND4A PRKAR1B AHNAK ANAPC4 GRAMD1B TSC22D4 STEAP3 SUGP1 ATP1A3 MYC HOMER3 SNRK MYO18A RARA CAMK2D NIBAN1 STXBP5

Column: ADVS-9-2200717-s005.xlsx-Top_positive_enriched_for_ABE-GeneInfo; ADVS-9-2200717-s005.xlsx-Top_positive_enriched_for_ABE-GeneName
Caption: Supporting Information  Click here for additional data file
Genes (158): SFPQ COPA MAP1B SLC7A3 RAD23A AFDN PML FLYWCH1 HSPH1 ARHGAP6 GIT1 PRRT3 NES ADD2 POMT2 SRA1 PRCC LPXN PRRC2A TJP2 RREB1 MYL7 NADK GOLIM4 TP53BP1 SMG6 DAB1 PDZD2 AKIRIN2 ORC1 PXN TIAM1 OSBPL9 ANKS6 MARK2 SV2A ANKRD17 DPH2 H1-4 NFKBIA RPRD2 SHROOM3 TLN2 ESRP2 MAFA MTMR6 H2BC14 EIF5B SF3B1 ILRUN ZW10 HERC2 PCIF1 H3-4 ZNF503 CASKIN1 SGO1 SRRM2 GJA5 AHNAK DNAJB1 PSD4 PTPRB PWP1 SLAMF6 RPS6KA3 CHD8 ZNF326 BRSK1 NUP107 CDK13 MYCBP2 GLYR1 DENND4A PHLDB1 PATJ GPR3 KANK3 CEP162 FBXO28 PTPN12 EPN1 AKAP8L DLGAP1 GRIA3 SNAP25 SYN2 SPAG9 CTNNB1 SH3PXD2A C2CD2 FRA10AC1 ARAP1 TOR1AIP2 TLE4 NKAP PABIR2 RBM25 USP34 TERF2IP NEFM PPFIA1 MTSS2 PASK BLTP3A LUZP1 MISP USP6NL CDK14 PURB POLR1G PDGFRB KAT7 KCNH2 HASPIN CFDP1 GRIN1 ABL2 SLC15A2 PBK KRT5 HNRNPA1 BABAM1 DDR1 CCDC88A SKAP1 STK10 FOSL2 TSC1 KMT2D ENO1 VPS13D CENPU SHC1 KCNAB2 METTL26 SYNE1 EHBP1L1 GH1 SNRNP200 UBE2E2 ODF2 MAP3K11 MPRIP JPH2 SEC16B SYK VIM ZMYM4 DCAF6 SLK CHERP PDZD8 MORC2 SNCA TRIM28 CAMKK1 DPYSL2

Column: ADVS-9-2200717-s005.xlsx-Top_negative_enriched_for_ABE-GeneInfo; ADVS-9-2200717-s005.xlsx-Top_negative_enriched_for_ABE-GeneName
Caption: Supporting Information  Click here for additional data file
Genes (193): ARHGEF11 FPR1 CD3E CSNK1D ANKRD17 TPX2 CSF1R DNAAF2 STK38 BDKRB2 ULK1 ZC3H4 SNTB2 BCL7B RELA ATN1 RERE KIFC3 POLDIP3 CCR3 JUNB TSPYL2 RAF1 THRAP3 RRP15 CASKIN2 SGIP1 PRC1 UBA1 TGM1 SRF RACK1 PAG1 FLT3 SETD2 PSKH1 LCK PRKD1 PRR12 TNRC6A ARHGAP35 ZC3H12C WRNIP1 PRKCD ARHGEF15 CTTNBP2NL RACGAP1 RASAL3 CASP8AP2 NCOA7 PPM1F NKTR PSRC1 BRAP NCF2 SMAD1 KLC4 RBL2 MICAL3 CACNB4 POLR1G JMJD1C NFATC2IP LIMCH1 AHNAK CIC ZFPM1 ADD1 TBX21 LUZP1 CASK ZNF185 NEDD4L LRBA DYNC1LI1 HIVEP1 RASSF5 REV3L ARPP19 BCAS1 TNK2 RBBP8 LBR TM9SF4 VIM OSBPL3 STAT1 ZNF692 ADRM1 RIF1 SND1 EPB41L1 ADD2 RB1CC1 CHD8 RPL18A CCT2 KANK3 STARD3 UGP2 MEF2D NR2C2 SRRM2 GATA1 MYO1F TP73 PIP5K1B ZNF326 HDAC9 GRIN2B PIGR INCA1 NFIL3 NUTM1 PAK5 CAVIN2 SKAP1 IFNAR2 KIF2C NFKBIA WRAP53 TNS1 KDELR1 MAGED2 ZNRF2 RSRC2 RECQL4 SORBS3 STRIP1 NBN PLEKHA6 INCENP TC2N NUP153 SCAF1 ASXL2 KMT2C CDC42EP4 APOBEC3G CKAP4 DAGLB NCAPH SF3B1 BUB1 TNIK CCAR2 EPB41 MAP3K3 FCHO2 DMTN NEK9 CKAP2 SQSTM1 DCDC2 PCNT ZFP36L1 MTSS2 SPEN SP1 MAPRE2 NES PIK3AP1 SRGAP1 NEO1 MAP3K6 TSSC4 NFIB GSTP1 SH3KBP1 PPP1R15B PKN2 CMYA5 CHAMP1 EPS15L1 PALM BCLAF3 LRRC41 AKAP13 STMN1 MAP3K20 SLC16A10 FAM219A SCAF11 SH3PXD2A NUP133 PTPN13 TRAT1 DCX RAI14 PSMG1 HDAC6 SPDL1 BLVRA
